Paper: PMC5048142
Source: Rummagene, which extracts columns of genes from supplementary tables. Genes are given as human symbols even where the study used another organism, and not in the table's order.

Column: srep34618.nxml--Origin
Caption: C2H2 array. We found 28 alleles in 23 individuals with 15 individuals being heterozygous, (**Table 1**)  Allelic diversity of the zinc finger array in tarsiersSample IDTSYTBAT111T47CD02CD05CD10CD14CD16CD17CD19CD24CD26CD27CD34CD36CD41CD43CD46CD48CD51CD64CD65
Genes (14): CD34, SPN, CD19, ITGAV, MME, FCGR1A, CD27, CD14, CD24, ITGA2B, CD48, CD46, CD36, DPP4
